Paper: PMC12224932
Source: Rummagene, which extracts columns of genes from supplementary tables. Genes are given as human symbols even where the study used another organism, and not in the table's order.

Column: ADVS-12-2405812-s001.docx-0-Gene_Symbol_original_library
Genes (543): AIRE, AKTIP, AMFR, ANAPC11, ANKIB1, AREL1, ARIH1, ARIH2, ARK2C, ASB1, ASB10, ASB11, ASB12, ASB13, ASB14, ASB15, ASB16, ASB17, ASB18, ASB2, ASB3, ASB4, ASB5, ASB6, ASB7, ASB8, ASB9, BAHD1, BARD1, BAZ1B, BAZ2B, BFAR, BIRC2, BIRC3, BIRC6, BIRC7, BMI1, BRAP, BRCA1, BRPF1, BRPF3, BTRC, CALCOCO2, CAND1, CAND2, CBL, CBLB, CBLC, CBLL1, CBLL2, CCL20, CCNF, CDC34, CGRRF1, CHD4, CHD5, CHFR, CISH, CNOT4, COP1, CUL1, CUL2, CUL3, CUL4A, CUL4B, CUL5, CUL7, CXXC1, DCUN1D1, DCUN1D2, DCUN1D3, DCUN1D4, DCUN1D5, DPF1, DPF2, DPF3, DTX1, DTX2, DTX3, DTX3L, DTX4, DZIP3, EEA1, FBH1, FBXL12, FBXL13, FBXL14, FBXL15, FBXL16, FBXL17, FBXL18, FBXL19, FBXL2, FBXL20, FBXL22, FBXL3, FBXL4, FBXL5, FBXL6, FBXL7, FBXL8, FBXO10, FBXO11, FBXO15, FBXO16, FBXO17, FBXO2, FBXO21, FBXO22, FBXO24, FBXO25, FBXO27, FBXO28, FBXO3, FBXO30, FBXO31, FBXO32, FBXO33, FBXO34, FBXO36, FBXO38, FBXO39, FBXO4, FBXO40, FBXO41, FBXO42, FBXO43, FBXO44, FBXO46, FBXO47, FBXO5, FBXO6, FBXO7, FBXO8, FBXO9, FBXW10, FBXW11, FBXW12, FBXW2, FBXW4, FBXW5, FBXW7, FBXW8, FBXW9, FSD1L, G2E3, HACE1, HECTD1, HECTD2, HECTD3, HECW1, HECW2, HERC1, HERC2, HERC3, HERC4, HERC5, HERC6, HLTF, HR, HRC, HUWE1, INTS12, IRF2BP1, ISL1, ITCH, JADE1, JADE2, JADE3, KDM1B, KDM2A, KDM2B, KDM5B, KDM5C, KDM5D, KMT2C, KRTAP5-9, LGR6, LMO7, LMTK3, LNX1, LNX2, LONRF1, LONRF2, LONRF3, LPXN, LRSAM1, LTN1, MAP3K1, MARCHF1, MARCHF10, MARCHF2, MARCHF3, MARCHF4, MARCHF5, MARCHF6, MARCHF7, MARCHF8, MARCHF9, MDM2, MDM4, MEFV, MEX3B, MEX3C, MEX3D, MGRN1, MIB1, MIB2, MID1, MID2, MKRN1, MKRN2, MKRN3, MLLT10, MLLT6, MNAT1, MSL2, MTF2, MUL1, MYCBP2, MYLIP, NEDD4, NEDD4L, NEURL1, NEURL2, NEURL3, NHLRC1, NLRC5, NOAZFP, NSD1, NSD2, NSD3, OIT3, OTUD7B, PAAF1, PATZ1, PCGF1, PCGF2, PCGF3, PCGF5, PCGF6, PDC, PDZRN3, PDZRN4, PEDS1-UBE2V1, PEX10, PEX2, PHF1, PHF10, PHF11, PHF12, PHF13, PHF14, PHF19, PHF2, PHF20, PHF20L1, PHF21A, PHF21B, PHF23, PHF3, PHF5A, PHF6, PHF7, PHF8, PJA1, PJA2, PML, PPIL2, PRICKLE1, PRICKLE2, PRICKLE3, PRKN, PRPF19, RAB40A, RAB40B, RAB40C, RAD18, RAG1, RAPSN, RBBP6, RBX1, RC3H1, RC3H2, RCHY1, RFFL, RFPL1, RFPL2, RFPL3, RFPL4B, RFWD3, RING1, RLIM, RNF10, RNF103, RNF11, RNF111, RNF112, RNF113A, RNF113B, RNF114, RNF115, RNF121, RNF122, RNF123, RNF125, RNF126, RNF128, RNF13, RNF130, RNF133, RNF135, RNF138, RNF139, RNF14, RNF141, RNF144A, RNF144B, RNF146, RNF148, RNF149, RNF150, RNF151, RNF152, RNF157, RNF166, RNF167, RNF168, RNF169, RNF17, RNF170, RNF175, RNF180, RNF182, RNF183, RNF185, RNF186, RNF187, RNF19A, RNF19B, RNF2, RNF20, RNF207, RNF208, RNF215, RNF216, RNF217, RNF220, RNF24, RNF25, RNF26, RNF31, RNF32, RNF34, RNF38, RNF39, RNF4, RNF40, RNF41, RNF43, RNF44, RNF5, RNF6, RNF7, RNF8, RSF1, RSPRY1, RUFY1, SCEL, SH3RF1, SH3RF2, SH3RF3, SHPRH, SIAH2, SKP2, SMURF1, SMURF2, SOCS1, SOCS2, SOCS3, SOCS4, SOCS5, SOCS6, SOCS7, SPSB1, SPSB2, SPSB3, SPSB4, STUB1, SYTL3, SYTL4, SYVN1, TNFAIP3, TNFRSF25, TOPORS, TRAF3, TRAF4, TRAF5, TRAF6, TRAF7, TRIM10, TRIM11, TRIM13, TRIM14, TRIM15, TRIM17, TRIM2, TRIM21, TRIM22, TRIM23, TRIM24, TRIM25, TRIM26, TRIM28, TRIM29, TRIM3, TRIM31, TRIM32, TRIM33, TRIM35, TRIM36, TRIM37, TRIM38, TRIM39, TRIM4, TRIM40, TRIM41, TRIM42, TRIM43, TRIM45, TRIM46, TRIM47, TRIM48, TRIM49, TRIM5, TRIM50, TRIM51, TRIM52, TRIM54, TRIM55, TRIM56, TRIM58, TRIM59, TRIM6, TRIM6-TRIM34, TRIM60, TRIM61, TRIM62, TRIM63, TRIM64, TRIM65, TRIM67, TRIM68, TRIM69, TRIM7, TRIM71, TRIM72, TRIM73, TRIM74, TRIM75, TRIM8, TRIML1, TRIP12, TSG101, TTC3, TULP4, UBA1, UBA3, UBA5, UBA6, UBA7, UBE2A, UBE2B, UBE2C, UBE2D1, UBE2D2, UBE2D3, UBE2D4, UBE2E1, UBE2E2, UBE2E3, UBE2F, UBE2G1, UBE2G2, UBE2H, UBE2I, UBE2J1, UBE2J2, UBE2K, UBE2L3, UBE2L6, UBE2M, UBE2N, UBE2NL, UBE2O, UBE2Q1, UBE2Q2, UBE2R2, UBE2S, UBE2T, UBE2U, UBE2V1, UBE2V2, UBE2W, UBE2Z, UBE3A, UBE3B, UBE3C, UBE4A, UBE4B, UBOX5, UBR1, UBR2, UBR3, UBR5, UEVLD, UHRF1, UHRF2, UNK, UNKL, VPS11, VPS18, VPS41, VPS8, WDR24, WDR59, WDSUB1, WSB1, WSB2, WWP1, WWP2, XIAP, ZFAND5, ZFAND6, ZMYND11, ZNF185, ZNF547, ZNF592, ZNRF1, ZNRF2, ZNRF3, ZNRF4, ZSWIM2

Column: ADVS-12-2405812-s001.docx-0-HUGO
Genes (574): AIRE, AKTIP, AMFR, ANAPC11, ANKIB1, AREL1, ARIH1, ARIH2, ARK2C, ASB1, ASB10, ASB11, ASB12, ASB13, ASB14, ASB15, ASB16, ASB17, ASB18, ASB2, ASB3, ASB4, ASB5, ASB6, ASB7, ASB8, ASB9, BAHD1, BARD1, BAZ1B, BAZ2B, BFAR, BIRC2, BIRC3, BIRC6, BIRC7, BMI1, BRAP, BRCA1, BRPF1, BRPF3, BTRC, CACUL1, CALCOCO2, CAND1, CAND2, CBL, CBLB, CBLC, CBLL1, CBLL2, CCL20, CCNF, CDC34, CGRRF1, CHD4, CHD5, CHFR, CISH, CNOT4, COP1, CUL1, CUL2, CUL3, CUL4A, CUL4B, CUL5, CUL7, CUL9, CXXC1, DCUN1D1, DCUN1D2, DCUN1D3, DCUN1D4, DCUN1D5, DPF1, DPF2, DPF3, DTX1, DTX2, DTX3, DTX3L, DTX4, DZIP3, EEA1, FBH1, FBXL12, FBXL13, FBXL14, FBXL15, FBXL16, FBXL17, FBXL18, FBXL19, FBXL2, FBXL20, FBXL22, FBXL3, FBXL4, FBXL5, FBXL6, FBXL7, FBXL8, FBXO10, FBXO11, FBXO15, FBXO16, FBXO17, FBXO2, FBXO21, FBXO22, FBXO24, FBXO25, FBXO27, FBXO28, FBXO3, FBXO30, FBXO31, FBXO32, FBXO33, FBXO34, FBXO36, FBXO38, FBXO39, FBXO4, FBXO40, FBXO41, FBXO42, FBXO43, FBXO44, FBXO45, FBXO46, FBXO47, FBXO48, FBXO5, FBXO6, FBXO7, FBXO8, FBXO9, FBXW10, FBXW11, FBXW12, FBXW2, FBXW4, FBXW5, FBXW7, FBXW8, FBXW9, FSD1L, G2E3, HACE1, HECTD1, HECTD2, HECTD3, HECTD4, HECW1, HECW2, HERC1, HERC2, HERC3, HERC4, HERC5, HERC6, HLTF, HR, HRC, HUWE1, INTS12, IRF2BP1, ISL1, ITCH, JADE1, JADE2, JADE3, KDM1B, KDM2A, KDM2B, KDM5B, KDM5C, KDM5D, KDM7A, KMT2B, KMT2C, KMT2D, KRTAP5-9, LGR6, LMO7, LMTK3, LNX1, LNX2, LONRF1, LONRF2, LONRF3, LPXN, LRSAM1, LTN1, MAP3K1, MARCHF1, MARCHF10, MARCHF11, MARCHF2, MARCHF3, MARCHF4, MARCHF5, MARCHF6, MARCHF7, MARCHF8, MARCHF9, MDM2, MDM4, MEFV, MEX3A, MEX3B, MEX3C, MEX3D, MGRN1, MIB1, MIB2, MID1, MID2, MKRN1, MKRN2, MKRN3, MLLT10, MLLT6, MNAT1, MSL2, MTF2, MUL1, MYCBP2, NCCRP1, NEDD4, NEDD4L, NEURL1, NEURL2, NEURL3, NHLRC1, NLRC5, NOAZFP, NSD1, NSD2, NSD3, OBI1, OIT3, OTUD7B, PAAF1, PATZ1, PCGF1, PCGF2, PCGF3, PCGF5, PCGF6, PDC, PDZRN3, PDZRN4, PEDS1-UBE2V1, PEX10, PEX2, PHF1, PHF10, PHF11, PHF12, PHF13, PHF14, PHF19, PHF2, PHF20, PHF20L1, PHF21A, PHF21B, PHF23, PHF3, PHF5A, PHF6, PHF7, PHF8, PHRF1, PJA1, PJA2, PML, PPIL2, PRICKLE1, PRICKLE2, PRICKLE3, PRICKLE4, PRKN, PRPF19, RAB40A, RAB40B, RAB40C, RAD18, RAG1, RAPSN, RBBP6, RBCK1, RBX1, RC3H1, RC3H2, RCHY1, RFFL, RFPL1, RFPL2, RFPL3, RFPL4AL1, RFPL4B, RFWD3, RING1, RLIM, RNF10, RNF103, RNF11, RNF111, RNF112, RNF113A, RNF113B, RNF114, RNF115, RNF121, RNF122, RNF123, RNF125, RNF126, RNF128, RNF13, RNF130, RNF133, RNF135, RNF138, RNF139, RNF14, RNF141, RNF144A, RNF144B, RNF145, RNF146, RNF148, RNF149, RNF150, RNF151, RNF152, RNF157, RNF166, RNF167, RNF168, RNF169, RNF17, RNF170, RNF175, RNF180, RNF182, RNF183, RNF185, RNF186, RNF187, RNF19A, RNF19B, RNF2, RNF20, RNF207, RNF208, RNF213, RNF214, RNF215, RNF216, RNF217, RNF220, RNF222, RNF24, RNF25, RNF26, RNF31, RNF32, RNF34, RNF38, RNF39, RNF4, RNF40, RNF41, RNF43, RNF44, RNF5, RNF6, RNF7, RNF8, RNFT2, RSF1, RSPRY1, RUFY1, SCEL, SH3RF1, SH3RF2, SH3RF3, SHPRH, SIAH2, SKP2, SMURF1, SMURF2, SOCS1, SOCS2, SOCS3, SOCS4, SOCS5, SOCS6, SOCS7, SPSB1, SPSB2, SPSB3, SPSB4, STUB1, SYTL3, SYTL4, SYVN1, THNSL2, TNFAIP3, TNFRSF25, TOPORS, TRAF3, TRAF4, TRAF5, TRAF6, TRAF7, TRAIP, TRIL, TRIM10, TRIM11, TRIM13, TRIM14, TRIM15, TRIM17, TRIM2, TRIM21, TRIM22, TRIM23, TRIM24, TRIM25, TRIM26, TRIM27, TRIM28, TRIM29, TRIM3, TRIM31, TRIM32, TRIM33, TRIM35, TRIM36, TRIM37, TRIM38, TRIM39, TRIM4, TRIM40, TRIM41, TRIM42, TRIM43, TRIM43B, TRIM45, TRIM46, TRIM47, TRIM48, TRIM49, TRIM49B, TRIM5, TRIM50, TRIM51, TRIM51G, TRIM52, TRIM54, TRIM55, TRIM56, TRIM58, TRIM59, TRIM6, TRIM6-TRIM34, TRIM60, TRIM61, TRIM62, TRIM63, TRIM64, TRIM64B, TRIM64C, TRIM65, TRIM67, TRIM68, TRIM69, TRIM7, TRIM71, TRIM72, TRIM73, TRIM74, TRIM75, TRIM77, TRIM8, TRIML1, TRIP12, TSG101, TTC3, TULP4, UBA1, UBA3, UBA5, UBA6, UBA7, UBE2A, UBE2B, UBE2C, UBE2D1, UBE2D2, UBE2D3, UBE2D4, UBE2E1, UBE2E2, UBE2E3, UBE2F, UBE2G1, UBE2G2, UBE2H, UBE2I, UBE2J1, UBE2J2, UBE2K, UBE2L3, UBE2L6, UBE2M, UBE2N, UBE2NL, UBE2O, UBE2Q1, UBE2Q2, UBE2QL1, UBE2R2, UBE2S, UBE2T, UBE2U, UBE2V1, UBE2V2, UBE2W, UBE2Z, UBE3A, UBE3B, UBE3C, UBE4A, UBE4B, UBOX5, UBR1, UBR2, UBR3, UBR5, UEVLD, UHRF1, UHRF2, UNK, UNKL, VPS11, VPS18, VPS41, VPS8, WDR24, WDR59, WDSUB1, WSB1, WSB2, WWP1, WWP2, XIAP, ZFAND5, ZFAND6, ZMYND11, ZNF185, ZNF547, ZNF592, ZNRF1, ZNRF2, ZNRF3, ZNRF4, ZSWIM2
